Paper: PMC8564640
Source: Rummagene, which extracts columns of genes from supplementary tables. Genes are given as human symbols even where the study used another organism, and not in the table's order.

Column: MOL2-15-3125-s001.docx-2-Gene_name
Caption: All primers and oligonucleotides used in this study are listed in Supporting Information Table **S4**  Fig. S1. Bioinformation analysis of genes upregulated by TGFβ1. Fig. S2. Transforming growth factor β1 (TGFβ1) could upregulate laminin subunit gamma 1(LAMC1) expression at RNA level in a concentration‐ and time‐manner in esophageal squamous cell carcinoma (ESCC) cells. Fig. S3. The details of predicted binding peaks of transcriptional factors SP1 and SMAD4 at the LAMC1 promoter region by hTFtarget. Fig. S4. TGFβ1 upregulated the expression of transcriptional factors SP1 and SMAD4. Fig. S5. Knockdown efficiency of SP1 combined with or without knockdown SMAD4in ESCC cells was verified by RT‐qPCR. Fig. S6. Statistical column diagram of migration of these subgroups, shLAMC1 with or without TNFα (10 ng · mL–1) stimulation, overexpression LAMC1 with or without JSH‐23 stimulation, measured by chamber assay. Fig. S7. TGFβ1 upregulated CXCL1 expression. Fig. S8. Identification CAF and detection of the markers of iCAF or myCAF. Fig. S9. Tumor‐secreted CXCL1 upregulated CXCR2 in CAF. Fig. S10. Detection the expression of iCAF and myCAF markers in different CAF under PBS, IL8 or MIF treatments by RT‐qPCR. Fig. S11. CM of tumor cells did not affect proliferation of CAF. Table S1. Correlation analysis between the expression of LAMC1 and clinicopathologic parameters in ESCC patients. Table S2. The predicted binding peaks of transcriptional factors SP1 and SMAD4 at the LAMC1 promoter region by hTFtarget. Table S3. The predicted common targets for transcriptional factors SP1 and SMAD4 co‐regulation by hTFtarget. Table S4. Primer sequences were used in our study. Table S5. Antibodies were used for western blot in our study  Click here for additional data file
Genes (15): C1orf216, DDX20, KDF1, KLHL17, KRTCAP2, LAMC1, MAST2, MEGF6, NFIA, PHF13, POLR3C, RAP1GAP, RHOU, TRIM46, WDR64

Column: MOL2-15-3125-s001.docx-3-Gene
Genes (10): ACTA2, CCN2, CSF3, CXCL1, CXCR2, IL6, LAMC1, LIF, SMAD4, SP1
